Gene lists read by software from the paper's tables and supplementary files (Rummagene). Names were converted to human gene symbols, whatever the organism studied; row order is not kept.

Genes (1641): ATP1B1, ANOS1, SHOX, SNCAIP, ZDHHC14, PROS1, U2AF1, GRP, RGS7, PTPRQ, TM4SF20, EMB, NHERF2, ATP2A3, TMEM217, RASSF8, BPGM, MSR1, MEX3A, SLC2A12, TRIM14, GGH, SAPCD2, ASPN, HIPK2, TNXB, VANGL2, GSTM3, GRHL1, TNFRSF10C, HID1, PCDH7, GALNT10, LOX, UQCR10, SYNPO2, TXLNB, KIAA1671, TIMP4, NKX6-1, PTCH2, ARHGAP42, TGFBR3, PIDD1, CFB, ENPP4, NBPF20, KRT19, ANKEF1, LMNB1, FAM20A, UGT3A2, OMD, GYG2, A2M, KCTD12, EFNA5, ENAM, CITED2, ADAMTS9, FXYD6, MTUS2, MAST4, FOXD1, CDC14B, HAS2, CXCL12, HOXA4, HFE, SPON2, SELENOP, GRIK2, TENT5A, TRH, AMIGO2, BMP2K, CELF2, APLP1, RPRM, GINS2, MAOA, PSD3, EPGN, PCDHB14, THRB, TTK, EXPH5, SPAG4, GALNT18, DNAH1, FAM167B, RBPMS2, GDA, LDLRAD4, VSNL1, RASSF4, TIGD2, CTXN1, GPR75, TENM2, ACAN, KCNH1, PPM1H, MAP2, ADAMTS7, CFAP92, CASZ1, TMTC2, EXTL1, TMEM35A, C1QTNF7, GPM6B, PPP1R13L, FGL2, ADAM23, RANBP3L, C1QTNF12, TEAD4, DEPDC1B, THSD4, NRK, CSF2RA, CASP1, ADAM32, IL20RB, RNF122, TLL2, FOXC2, PLA2G4A, ZNF462, MYO7B, SEMA4B, GPC3, GPR88, AMY2B, BFSP1, STEAP3, CBS, SERPINB2, LRATD1, CLU, COL8A1, ADPRHL1, CHRDL1, HOXB6, SLC22A3, EPHB2, FBLIM1, NOMO3, GARIN1A, LRRN1, SPSB1, STXBP6, MYH10, L1TD1, MEDAG, KRT17, DES, KLHL3, TMEM160, PCDH10, RARRES2, SERPINA5, PCDH9, MANSC1, GPRASP1, ITGA10, ACAD11, SLITRK1, LIMS2, FKBP5, MANEAL, PMEPA1, CACNA2D3, ADAMTS15, FMNL1, LANCL3, TSPOAP1, SLC7A3, PLEKHG1, NDST3, MYBL2, BMP2, DLGAP5, C11orf87, TSPAN11, MGARP, IRX6, KCNMB1, COX7A2L, SRPX2, GSTM4, FMOD, HHIPL1, NXPH3, ACOT11, SYT12, PLEKHA6, EPHB6, CSMD2, PGM5, TSHZ2, LRRN4CL, TLL1, SPRN, PI16, C8orf34, TNFRSF21, TMTC1, TBX15, ANK2, RETREG1, RORA, PSG1, NR1H3, SEMA3E, CYP7B1, UBAP1L, SERTAD4, SERPINE2, KIT, WEE1, ANKRD2, PALMD, PTGIS, CMKLR1, TFEB, KRT7, CYFIP2, CDO1, KRT81, POPDC3, SRPX, PLA2G5, DIO2, ALDH1A3, SCRN1, IL33R, TNFAIP6, RAPH1, LRMDA, HSPA4L, GRPR, TMEM26, CPA4, TSPAN2, FGF10, KALRN, MAP2K6, DGKI, RECK, TAS2R4, SHANK3, ENOX1, TMEM184A, SUSD2, C1orf198, MAP7D2, MEF2C, GAL, ST8SIA1, PTPRN2, CCDC54, LRRC15, TK1, FAM174B, GSTT2B, MINAR1, DNAI3, ROBO1, PLCXD2, ZNF385D, MERTK, CLIC2, GOLM1, ADAMTS12, SLC4A11, CYP39A1, COL4A1, LRP4, MDFI, STBD1, RHOB, HOXC10, HPSE2, NTSR1, BEGAIN, ZNF536, MASP2, GALNT17, CD36, CADPS2, RHD, GRID1, CTSB, WDR27, RNF180, KCTD19, DYNC1I1, BUB1B, SH2D5, DIRAS3, C2, APCDD1, STMND1, TTC28, ARHGAP44, DEPP1, FOXL2NB, ECHDC3, CDKN3, MEGF10, AURKB, MGAT3, SPATA22, FMNL2, TOR4A, TRIM6, IGFBP2, RGCC, F2R, WASHC1, TMEM256, ARSL, KCNE4, FLG, TMEM150C, LHX9, MYRIP, CHAC1, THSD1, TSKS, WDR62, ARHGDIB, ZNF782, SPRED2, SOX6, CALCRL, TCF7L1, ROBO4, CDC50B, TAFA5, CATSPER1, RUNX1, RASSF3, DRC8, GJA1, P2RY6, KLHL33, OLFML2A, GBP5, PODXL2, IL18, MARVELD2, LPAR4, EPHA4, PSORS1C1, FHAD1, P3H2, PDGFD, SDK1, ZNF280B, EGFLAM, PRICKLE1, IL36R, EFCAB13, COL12A1, PRRX1, PKMYT1, CHRM2, CDA, EYA1, PLPP4, CATSPERE, TTC9, PLK1, CCNB1, LRRC4, LGI2, CYP46A1, FOXD4, DIAPH3, BMPER, MB21D2, MKRN3, EN1, AK4, PARD6G, ADGRG1, NTM, GPR35, PLK2, FHOD3, SLC1A2, SLC38A3, AIF1L, TRPC6, KCTD4, CDC20, SLC26A7, TCEAL7, TEX29, SFRP2, BGN, CNNM1, PLEKHA2, ST8SIA5, ZIC1, ETV1, GPR68, PRELID3A, SPON1, KCNH5, CENPW, SULT1B1, MAP3K1, LDB3, NMNAT2, IDUA, CD34, SEL1L2, XAF1, PDE1A, WNT5A, ELAPOR2, MEST, COL11A1, TFAP2A, IKBKE, PLPP3, ZFPM2, ROS1, FGFR2, AURKA, TLR4, ASB5, RAD21, SEZ6L, HPGD, ASAH2, ISLR, NAALADL2, PCK2, SEMA3A, EGLN3, EPPK1, MYB, ADH1B, SYT15, ALX4, TBC1D8, DACT1, SHC4, UAP1L1, HOXD13, GHR, CFAP70, TARS3, PTHLH, SOD2, TOX, MAFF, PREX1, PLEKHG4B, ABHD14A, NTNG2, SPAAR, SLC6A6, IRAG1, SYDE2, HAAO, PIWIL2, SAMD5, PRKCE, TNFRSF11A, DUSP2, CACNA1G, NLGN1, NTRK3, SLC6A17, SLC2A8, RASL11A, PAM16, PLEKHG4, NYAP1, NPNT, KCNMB2, HSPB3, ZDBF2, STIM2, CES3, PIGZ, KRTAP1-1, IRS2, RAB33A, H4C8, ANKRD35, CLCA2, PFKFB4, MGST2, CD74, TPD52L1, LOXL3, NUAK2, MATCAP2, PTGER4, PAM, TIAM1, CHDH, ADRA2A, OPN3, PREX2, NALCN, SFMBT2, SLC1A3, EFHD1, PPP1R14C, GRAMD1B, SERTAD2, CLIC3, SLIT3, MDM2, PCP4, CILP2, RASL12, RNASET2, SCRG1, CDCP1, GJC1, ABAT, IL4I1, ST8SIA2, KLF14, PKIA, KIF26A, C3orf52, DOK6, ACTL6B, MSX2, ZNF837, SGCA, ATP8B4, ARHGEF28, MT1M, POPDC1, STK17B, IGFBP3, SHISAL1, SEC14L5, ALDH1A1, TNIP3, CYYR1, SATB2, DLX1, IL1RAPL1, SIGIRR, IL17RE, MPPED2, ATP8B3, ITGB1BP2, PFN2, NOS1AP, TBC1D19, CACNB4, VAT1L, TRHDE, GREB1L, SACK1D, CBLN3, TGM2, ATP11A, NLGN4X, LIF, ARC, FAXC, DCLK2, DENND2A, NUF2, ATP13A3, WNT9A, ADAM19, PDE11A, ZNF467, DPT, HOXB8, ACKR4, NET1, PTGS1, GJB2, SMYD3, XDH, PDK3, RTN1, CA12, SLC25A4, MREG, ZNF573, CHI3L1, KCNA1, ODAD2, BANK1, METTL27, SPRY1, CNN1, F2RL1, VEGFC, TNFSF4, PCDHB12, FKBP1C, CLDN14, ARHGEF3, SRD5A2, PNPLA7, ADGRF5, LDHD, NEIL3, MCF2L, TCEAL3, NDNF, APOBEC3B, TMEFF1, ABCC2, OSR2, LAMA3, S100A14, OSBPL6, MRPL53, AXIN2, PCDHGC5, GXYLT2, WNT11, TRPV3, PHKA1, SIX2, STEAP1B, NCAM1, B3GNT5, HOXA13, SLC12A8, MYH11, MET, MYLK, CADM1, ABCA9, RGPD5, APBA2, FAM162B, FOXP1, ALDH1B1, PTPRU, CCDC190, TENT5C, ASB2, RERG, SOCS1, GUCY1A1, IGFBPL1, NPTX1, SRGAP1, ADD2, LIN7A, NOMO1, CES1, MYOCD, APOL1, SERPINI1, ADAMTSL4, PCDHB6, ITIH3, ALX3, GNAO1, ELFN1, RHCE, BCL2, MYH3, COL7A1, KCNA3, HCN2, GOLGA8B, NOTCH2NLA, SEMA5A, SCN9A, NNAT, PTGES, IQCJ-SCHIP1, EPOR, COL4A5, GDF10, SLC49A3, GRM1, RASSF7, RSPO1, SLC39A4, NPW, HOXB3, IGSF10, PDPN, ENPP2, PLAAT4, ACP6, PEG3, DLX2, S100A10, IFI27, BAALC, EZR, SLC38A1, GRIP2, COMMD7, COL5A3, SOD3, MELTF, OSBPL10, BMF, GRIA1, HOXD8, GOLGA8A, PLXNA4, SLC8A1, PIR, FANK1, RILP, CLDN23, HOXB4, PLN, DRP2, RAB39B, PRRG3, SPESP1, RIMS3, CRLF1, GREM2, NUPR1, PCED1B, DCLK1, RELN, KLHL13, LY6K, ENTPD1, MYLIP, ERCC6L, FILIP1, GRAMD2B, QPRT, TRIM73, TCIM, AKAP5, CCDC102B, SLC7A14, GLI1, NFE2L3, GALNT16, TBX3, SVIL, PHLDB2, PITX2, ANXA3, PBX3, ATP6V1G3, NRCAM, AR, C1QL1, IGFBP7, KRT18, BUB1, STK38L, DGAT2, SLC43A2, SPDYE2, C5AR1, CD70, HAUS4, RASGRF2, NTN1, WNT16, APELA, EGFL6, ZYG11A, GPC6, FSIP2, LIPC, CNIH3, FSIP1, LITAF, PRTFDC1, LAMP5, SYT16, PCDHB9, FLRT2, COL15A1, MASP1, RGS4, EBF2, ANKFN1, ARMH1, SGIP1, IL34, FAM221A, RGS14, SEL1L3, NRP1, SLC10A6, CDK15, ACTC1, CDC7, CLSTN2, PRUNE2, BCHE, CD160, PPM1L, CENPA, SLFN13, TFPI2, PPARG, FBXL22, SOBP, TPM2, HES4, STON2, CYB5R2, CNGA3, KLHL38, SMIM10, ERMN, PCDHB2, DPYSL4, SLC16A3, IL6, CDCA5, GALNT12, TSHR, MSC, DAB2, CPS1, SWAP70, APOE, APCDD1L, RAB6B, CDH8, ADRA1D, CSGALNACT1, FBN2, COL10A1, NCAPH, PLAAT3, CXCL8, MAFB, FAM227A, ALDH3A2, EPB41L4B, ADRA1B, KRT80, MTUS1, CLEC12B, PLPPR4, SYNM, SHC3, GLDN, UBA5, AMIGO1, ACTG2, AHNAK2, CEP55, C3orf70, MDK, OAF, ABCA1, MFAP5, SAMD11, RTL5, CELA1, LRRC61, CNTN4, ZNF589, AARD, CXCL14, CTTNBP2, PLCXD3, FANCA, SLC66A3, FGF9, LGI1, GPR37, ANO1, LRRK1, TNFRSF19, CD109, WDR17, GEM, AGT, NID2, CYS1, IRAK2, BACH2, CDH3, EFNB1, AUTS2, PTGS2, ZNF793, C1QTNF3, SEMA4A, TCEANC, CYP26B1, WNT4, EPHX4, FKBP1B, LYN, AOX1, PCDHGC3, NFIA, KCNC4, CDON, MT1X, GPER1, ADM, SYTL5, ACTA2, ETV4, FRMD5, ZSWIM4, SCARA5, SLC7A8, SLC25A13, GIPC3, VWA5A, POFUT3, RTKN2, C1QTNF4, HOPX, TSHZ1, MEOX2, TCF21, NLRP10, SLC2A14, FGF7, INPP4B, SCNN1A, B3GALT5, AQP1, VEPH1, NECAB1, PPP1R14A, PLPP2, ALOX5AP, SLC39A8, MYO3B, EXOC3L1, RASSF2, SLC38A4, DBP, ANKRD29, ADAMTSL1, PHEX, APOB, TP53I11, COL14A1, MYOZ1, DISP2, ZDHHC15, BRIP1, ZNF714, SRRM3, PDE4B, SHANK2, PSG5, HOXB13, IL4R, SPINK13, IL15, GALNT5, PTX3, ALCAM, CLGN, ETNK2, SOX8, MYL3, SYBU, PRR33, DNAJC22, SLC26A1, RAMP1, LSAMP, HOXD11, VCAM1, ANO3, DSCAM, PLXDC2, HOMER2, ATP7B, EPYC, C1orf115, CCDC62, OSR1, RFLNB, ZNF853, CPE, TP63, RPP25, GOLGA8O, DHCR24, PCOLCE2, TPM1, ARMH4, MLPH, STS, CARD9, ADAMTS13, GJA5, PDGFRL, THNSL2, NOVA1, CDT1, GPR173, CMYA5, CDCA2, SAXO1, NCAM2, EGFL8, WNK3, CD9, CCNO, RAB11FIP4, ANKRD65, GFRA2, RIMS4, RIPK4, TMEM59L, CASP10, NT5M, FAM3C, VLDLR, ENC1, GDF6, CCDC180, RAET1G, FAT1, IL18R1, CCDC85A, MITF, SPATA18, MEIS1, MEIS3, TPPP3, RASGRP2, STOX2, NFASC, PTPN14, FZD8, ATXN7L2, CAVIN2, IL15RA, TAFA3, PPFIA4, GLCCI1, CNTNAP3B, C11orf16, IL2RB, RXFP1, ATRNL1, THBS4, PPP1R3G, SLC4A4, SLC35F2, NPAS3, GPR85, AOC3, TNFAIP2, HRCT1, APBB1IP, C9, TEC, PCDHGA12, TES, ANO4, EXOC6, ID1, KCNA4, LSP1, FYN, ARHGEF35, SMS, HIVEP2, DAPK1, SORBS1, CAVIN4, VIT, SLC13A3, ANKRD33B, CLEC12A, RNF212, FGF13, CCNA2, OCLN, SNX25, STMN2, STXBP2, LXN, INMT, MND1, STC2, IGF2, NIPAL4, PCDHGA11, RPTN, NTNG1, HOXD10, SMOC2, ITGB7, HOXD1, CREG1, GSTT2, SLC1A4, HJURP, C8orf88, GRIN2A, NUSAP1, ZDHHC23, SORBS2, PIM2, ARL4A, ADAMTS14, ADCY1, CUBN, DCBLD2, PTTG1, VWCE, KRT8, MID1, GAP43, PDK4, WNT2, MCC, LURAP1L, CDH6, SYPL2, RAB11FIP1, B4GALNT4, KDM8, NOX4, ACVR1C, UCN2, HSPA12B, SLC2A1, KRT14, CSTA, HOXB5, FMO3, GBP4, KCNJ15, ADA2, SEMA3C, CELSR2, FRAS1, ASTN1, NGEF, HTR1B, TNK1, SOX18, SAMD12, CPO, CACNA1A, GAREM1, OLFM2, MECOM, ANKRD6, HOXC8, COMP, CDH10, TENM4, CAP2, MFNG, PPP1R3C, SCUBE3, IFITM10, NMNAT3, ACTN4, PDGFC, PENK, BCAS1, KCNJ6, XG, SLC29A1, MATN2, IHO1, GGT5, PRSS35, PDE5A, BHLHE22, FOXP2, KCNG1, SLC6A15, STAC, GDF5, MOV10L1, TMT1A, TESMIN, TMEM176B, OSBPL5, PRSS23, LIPG, PSRC1, ADGRB3, RUBCNL, TBX20, STRADA, TM4SF18, NREP, KIF20A, DCBLD1, PDLIM3, ADCY8, HOXC6, USP43, DAB1, ADAMTS16, CFAP69, C1orf54, MAB21L1, PERP, MATN3, PDE6B, DYRK4, PCSK1, PODXL, ABCA6, ZNF22, CIT, OPCML, RNF112, LBH, APOL4, DGKB, SDR42E1, CH25H, ADAMTS5, TLE2, EDN1, LHX2, IGFBP5, SRGAP3, RBM24, ZMAT3, GBP2, MAMDC2, RDH10, RGS5, VWA1, IPMK, SSX2IP, PCDHB5, MT2A, PLK4, ZFP69B, EBF4, MICAL2, GPRC5B, COL6A6, C10orf143, PRKG2, PIMREG, BAMBI, GDF7, ZMAT1, ERVW-1, AFF2, PNMA2, PPP4R4, HHEX, KCNN2, MMP10, FOXE1, RPS28, SLC35F1, CHN1, HOXC9, NRTN, SH2D4A, TRAF1, PRSS3, RTP4, PDE1C, ZP3, PLA2G4C, EXOC3L2, GATA2, FSTL5, ISM1, DMC1, CNTNAP3, TSPAN15, ABI3BP, PCNX2, CRISPLD1, TAF9B, GCH1, HLA-DPB1, CACNA1H, LIMCH1, BDH1, UBL4B, ANKRD30B, KIAA1958, NEFL, FOXF1, LDHC, CARD6, HHIP, RSPO3, GRK3, MICB, RARB, NEDD4L, ALPK2, TSTD1, COMTD1, TNMD, CXCL6, PCDHGA3, CNTN5, JPH2, RAB38, KLHL23, MYPN, CLEC14A, SYNPO, MYOM1, GABBR2, UCN, PHGDH, RALGDS, PTCHD4, NRN1, STARD4, MME, LGR4, PALLD, TRIL, TENT5B, STAT4, HR, RIPOR2, ADGRB1, KCNK2, EFHB, CDC25C, SHB, EPHA7, ADORA2B, MMP3, ZNF365, SERPINB7, MYBL1, H2AZ1, MC4R, ZFHX4, SLC52A1, FAM86B1, NR4A3, TSC22D1, ABTB2, C1orf226, PTGFR, PPL, PSG9, PODNL1, RACGAP1, LMO2, BEX1, RPL39L, EGFL7, RTN2, RBM44, CADPS, ICAM5, IL27RA, ID3, TTYH1, PCDHB4, CABLES1, ALG1L2, ITGB8, HOXC4, PRAM1, ISG15, REEP2, IL17RB, CRISPLD2, FOXQ1, CA11, TGFB3, WFDC1, PCDHB16, ABCG4, NPIPA7, FGD4, FAIM2, EMC9, LAMA1, OXTR, PCDHGB5, MGP, HOXB7, CD200, ERBB4, VASH1, TMEM130, SLC24A3, HSD17B8, ITIH5, RBP4, DDIT4, OR2C3, PDE10A, COLGALT2, ST8SIA4, PTPRD, IGF1, SERINC2, BACE2, C3, SASH1, CEND1, CARD16, TNFSF9, SIPA1L2, PTGER1, BDKRB2, HTRA1, BST2, BDKRB1, HTRA3, MMP13, ETV6, FERMT1, ADAMTS8, ITGA3, PLAAT1, TCEAL1, FREM1, COL4A2, TNIK, IGSF6, CCKAR, FIGN, PTGES3L, INSYN2B, PLXNC1, GUCY1A2, TINAGL1, SLC37A1, SKA1, HCLS1, SPTBN5, XPNPEP2, INHBA, CDH18, LAMC2, KCNK15, ASPHD2, KCTD16, SFRP1, ZBTB46, ABCA10, SLC47A1, CEBPA, HS6ST2, ANGPTL4, SPINT2, NES, CSRP2, B4GALNT3, CLDN11, FOXF2, MYL9, GULP1, NEK2, AKR1C2, PCSK6, TBX4, HBEGF, UBE2C, TAGLN, PHLPP1, MMP16, EFHC2, SOX11, EBF1, SALL4, MAP7, MCAM, CHRD, ANGPT1, NQO1, NEFH, NKIRAS1, MOXD1, LRRIQ1, HACD2, SCN2A, ZNF334, NCALD, SPAG5, LONRF2, MMP11, TCF7L2, IL11, MKX, ANKRD1, GPSM3, ARL6IP1, PRLR, NR4A2, FIBCD1, SHF, TNNC1, MMP1, PRR5L, HSPB7, RAB3B, RBP1, MT1E, RAP1GAP2, TNS3, GADD45B, RNF144A, SULF1, EYA2, RGS17, TLR5, ELFN2, KIAA0040, RGS9, KCNS3, CENPM, HOXC12, FSTL3, ARSI, CD37, HSD17B6, TMEM121, ST6GAL2, RGS11, GCA, TLE1, HSPB1, CA13, EML5, BNC1, ZIC4, KIF26B, KCND2, ADGRL3, RBP5, TMEM132B, DYNLT4, APOD, ABCA8, SPECC1, KCNK1, CKS2, RTN4RL1, PRPS1, DYSF, GALNT14, GABRE, LMOD1, BCAM, BRINP1, CNTN6, MTSS2, KIF2C, ADH1A, ATF3, SPDYE5, IGDCC4, FAM89A, HIVEP3, PCDH19, SALL1, DSP, FRRS1L, KCTD14, ZNF281, SCART1, NEB, DDX43, NAGS, SEMA7A, MCTP2, CORIN, CALHM5, SLC17A9, PCDHGB6, LEFTY2, SRGN, KCNIP3, PAX8, ITGA8, ELN, LNX1, THBD, TRAM1L1, ADGRG6, TIMM10, KIAA1217, SCD, FZD2, EPB41L4A, EMP1, GPAT2, PLPP7, MBP, CYP1B1, ZNF124, ITGB3, AAMDC, TRIM7, CPNE8, PIF1, P2RY1, HOXA9, IDH2, CD274, PNMA8A, ANGPTL1, C1orf21, OLFML1, GAD1, HECA, KCNS2, RNF24, KLF5, CCNB2, HACD1, RAET1E, FAT3, MCHR1, TBX5, PLSCR1, KLF8, XYLT1
Column: mmc2.xlsx-HGPS_vs_Ctrl_1-gene_name

Genes (2007): RILP, TMTC1, TNFRSF19, ANKRD35, GBP5, MMP23B, INSRR, SGK2, SCARB1, PADI2, ARRDC4, LRRC15, ASB5, PCP4, NQO1, ETV4, KRT18, SDK1, ZNF488, MYT1L, SH2D5, KIF6, SEMA4D, ZMAT1, C1QL1, SRGN, INPP5D, KLF8, GPT, PREX2, FAM229A, RDH5, HLA-C, CTAGE4, GCSAM, PLCG2, LAMC2, IKBKE, NUAK1, FAM107B, RTN2, LRRC61, PGF, OTOGL, FMNL2, DBNDD1, ZC3H12A, MED12L, SLFN13, RASSF5, ABCC6, NEIL1, INSIG2, IRS2, GCNT1, SFRP2, MRAP, INPP4B, HLA-DPA1, MMP1, FN1, CCDC88B, MYH2, MREG, IL33, TAF4B, SAP30, ABLIM3, ATP10A, SYNGR2, GRK4, OSCAR, CPE, MYRF, SEC14L5, SH3TC1, PAX8, GALNT17, ERBB3, MGARP, PDE1C, L1TD1, SLC9A9, MSC, NALCN, PIANP, CDH1, TSHZ1, MPHOSPH6, USP53, BDKRB1, ADAM32, STAC, DUSP8, HOMER2, KCTD4, AGER, ID4, FOXD1, MECOM, NDNF, SCUBE2, ARHGAP45, TXNRD1, RIPK3, SERPINB2, XAF1, NR2F2, SLC7A11, HOXC9, CASP1, PDGFRL, SYTL5, SLCO3A1, KLHDC9, HOXD13, TSPOAP1, DLX1, PSG4, RGN, ARID4A, CD163L1, STEAP4, TGFBI, LYPD6, HOXA13, HHIPL1, CCNJL, GCOM1, TBX3, SPARC, NBPF3, HAS2, ARHGAP6, TENT5C, PRRT1, PCDHGB2, OCLN, MLLT3, MALL, HAS3, C3orf80, DPT, RAB30, MYO1D, MTUS1, RAB11FIP4, SLCO2A1, OAZ3, SLC6A15, KREMEN1, TLR5, PTGER1, PTPRD, PPP2R2B, TOR4A, VWA5A, CXCL8, PCDHGB6, CYP46A1, ETNK2, RGL3, SALL1, SERPINE1, HNMT, PDE9A, AICDA, NEDD9, MFAP3L, SHROOM4, LAMB1, AGT, NET1, GRPR, UACA, HSD17B6, HUNK, NAP1L3, CACNA1G, SOX9, SFRP4, OPN3, RIPK4, JADE1, GRID1, FZD1, CCR1, CCDC8, RASL10B, PLXDC1, CD7, PKIA, SYT7, TMEM121, TLCD4, OLFM4, MNS1, CACNA1H, ADAM8, ELOVL4, SH3BP1, RASSF9, SLC16A13, TBX2, PREX1, SYNGR3, ARL17B, KLHL2, LHX9, PRUNE2, PGM5, MCTP2, HTRA1, KIF21A, ELN, FLG, NINJ2, LTBP1, L1CAM, CDH24, MCOLN2, AIM2, RAB36, ARAP3, SDR42E1, FABP5, FLG2, CSRNP3, OMD, TLE4, KIAA1958, SEZ6L, COL13A1, NSUN7, GLI1, KLF9, TNIP3, DIRAS1, KHDC1, ZNF704, HIVEP2, ALDH1A3, XPNPEP2, C1QTNF2, METTL27, COL21A1, CILP, TEKTIP1, CABCOCO1, AFAP1L1, CD55, BAALC, TMEM176A, SFRP1, CSGALNACT1, FGFR2, HOXB8, SARDH, EBF3, ST8SIA4, SGCD, F2RL2, DLK1, MYO1B, TNFRSF25, ITM2C, MYO15B, SOSTDC1, IRAK3, SATB1, SNCA, ZFHX2, ABCB4, PIK3CD, DOK6, AK1, FLNB, KCNA1, NOS1AP, DNAJC12, SLC5A3, HFE, PRR33, SGCG, SLC16A3, GAREM1, HERC3, KRT17, OSR2, SYCP2, EXPH5, BMERB1, RSPO4, CXCL1, BNC1, IMPA2, RASGRP3, NAV1, ABCA4, MYPN, CXCL12, NUAK2, RASEF, TRIM55, ZNF703, B4GALNT3, CXCL6, FRAS1, UNC13A, SYNDIG1, GUCY1A2, THSD4, SDC2, F7, LRRC8D, HOXC5, PIEZO2, PDE8B, TRIB1, PPARG, GFPT2, N4BP3, HSD17B8, ST6GALNAC5, CRISPLD2, THBS4, OR2C3, EPHA2, RASSF4, CUBN, CDO1, ITGB4, SLC16A4, PID1, ZNF804A, MGAT5B, COL18A1, ADAMTS15, NHSL3, ARL4A, RBM47, GBP3, APBA2, FOXQ1, LONRF2, PLXNA4, GRIN2A, ADH6, SLC40A1, SECTM1, P4HA3, SPAG4, CDON, TMEFF2, HSPB3, AGTR1, SLC7A14, PWP2, SLC26A6, IL18R1, TMEM184A, STEAP1, LRRC4, IGSF11, ZNF280B, LZTS3, C12orf56, NPIPB15, RASSF3, IL27RA, NCAM1, CYYR1, ITGA11, ACKR3, SLC4A3, MTMR7, GATA2, CLIC6, GXYLT2, NRK, VWA1, CXCL10, PNP, TSHZ2, PRKG2, WIPF1, STAMBPL1, RBPMS, SLC2A9, SERPINE2, CCN4, FIBCD1, NCKAP5, LRRC32, LY6K, MYO1E, HOXA11, SIPA1L2, LRRC8B, IGDCC4, A2M, SCAND3, VCAM1, KLHL5, TCEANC, MEX3A, CCN2, IL1RAPL1, TENM2, RAB42, MMP12, RPRM, DGKB, SAMD3, TMEM130, ANKRD44, NXN, C3orf70, PTPN3, ACVR1C, PTPRJ, STS, FLI1, PRDM2, FAM180A, ANO8, SRPX2, ZFP92, PCDHA7, NFE2L3, CEP70, TBX5, MROH2A, PTGER3, ZNF454, CELF2, PIM1, STXBP2, LPAR3, ADAMTS5, SLC22A4, MAMDC4, RAB3B, TRPV6, UGT3A2, TGFBR3L, PRTG, INHBA, GNB4, VWCE, CRIP2, LRRC1, TMEM54, ADD2, AMPD3, LHFPL2, RNF180, HOXD8, ADCY1, CDH3, RASGRF2, PITX2, TMEM47, TAFA2, NRXN2, MAP6, NFKBIE, PLXDC2, KRT7, GPAT2, NPAS2, CLGN, SPDYE2, RAB9B, NEFH, LOC102724560, DYSF, PSD3, MERTK, RGS2, IL20RB, C4A, RAP1GAP2, CDC42EP4, RAMP1, LHX2, DMKN, INMT, EDN3, LXN, IL11, PSORS1C1, CD9, PCDHGB7, KIF26A, TNNT1, KIRREL3, RGS9, SPON1, EFEMP1, AFAP1L2, DTX4, ADAM23, DYRK4, QPRT, CAP2, LY6E, STEAP1B, NOXA1, ADAMTS7, PTPRN, SAXO1, TOX2, CBS, CHRM2, TBX4, TRIM14, CTSC, CARD9, PPP1R9A, PLEKHA5, ANGPTL4, PANX2, CCDC152, DENND3, RAB27B, MFAP5, MEIS3, ARID5B, GBP2, GMPR, COL14A1, PSG1, ADGRL4, ATRNL1, GAD1, TTC39C, MLH3, HID1, MKRN3, PIR, GRK3, FOXP2, RPS6KA2, ANKRD13B, MAPK11, GPR17, FRRS1L, HSPB8, PARM1, ALX4, TRH, TCIRG1, FZD2, CCDC71L, AMIGO2, DPP4, RARRES1, KIFC3, TMBIM4, GGT5, SLC7A2, LTBP2, TMEM255A, HTR1B, NES, LOX, CHRNE, MAP3K14, SESN3, SPON2, ALDH1A1, ITGB5, PLA2G4C, IFIT1, GOLGA8O, CLEC12B, COL5A3, RAB6B, HEY2, GCK, DLX2, PDE10A, WWTR1, CDH4, CORO2A, AK9, ANKRD18B, CFAP70, EBF2, CAPN5, CCL2, KCNK2, ACAN, PODXL, ULBP3, SCN1A, PIK3R3, TP63, VSTM4, CNTN5, NRGN, GYPC, PLPP7, NCAM2, PAPPA2, FBLN1, LZTS1, TDRKH, GSAP, PRDM1, SEC14L2, ALDH3B1, ACVR2A, FST, DDIT4L, TMEM35A, FAXC, EPHB6, PFKFB3, SRD5A2, ALCAM, FGF5, PLCD3, DACT1, IGFBP5, SMOC2, PRSS3, CCDC78, STC2, ALPK2, TNMD, DHCR24, SAMD5, NTN1, CMKLR1, DCN, TLE6, RHBDF2, HLA-B, NFIB, CCDC9B, HTRA3, GBP4, SLC17A9, HLF, HSPB7, FAM167B, GREM2, CADPS, KCNH1, FAM167A, COBLL1, SOX11, ATF3, PNLDC1, SLC4A5, EEF1A2, MIF, ESM1, RAB20, PTGR3, PNKD, IGF2, RNF144B, ZYG11A, TCIM, PIM2, ENPP4, SLC16A2, MYZAP, BEND5, ITGA2, POLR2J3, INHBE, PLCL1, TAFA5, MYLK4, CTSH, PKMYT1, CCDC157, VGLL3, DUSP2, TMEM100, MAP7, AHNAK2, IFIT3, UBA5, ASCL1, RCN3, SLC39A4, GSTM1, FEM1A, ADGRG1, TMEFF1, RASL11A, NBL1, DLL4, RGS7BP, STARD8, MBOAT7, HSPA4L, GRIK2, SERINC2, REPS2, PPL, HHEX, FBN1, VANGL2, PIM3, PGPEP1, CLDN11, MMP13, SOX6, TMEM154, MSI2, MEF2C, KCTD12, KIAA2012, BPI, EML5, OR1Q1, EVA1C, MAP3K4, CCN5, MLPH, FGF7, MARVELD2, PTCHD4, NTM, SPDL1, CTHRC1, VSNL1, PTGIS, NNAT, APOL1, ELAPOR2, ELANE, PCDHA10, RANBP3L, CRLF1, TAGLN3, RASA4, CCDC33, RFTN2, CHSY3, PLCXD1, HOXB7, RORB, FRMD4B, PCDHB7, IFITM1, CD200, ID1, TEX9, ADORA1, AQP1, PSMB10, RASA4B, GDF10, RBPMS2, ITGA8, DACH1, NR1H3, TRIM61, APOLD1, SPP1, OR7D2, COL6A6, PRELP, CD274, SOD3, APOD, PPM1L, SLC1A3, LMO2, BMPER, JAG1, HOXD10, NPIPB2, CPVL, PTGER2, PTGER4, GCH1, MCOLN3, MAMDC2, ZNF385D, SLC2A13, TSPAN13, HLA-F, KLHL29, GRP, CNTNAP3B, LDLRAD4, FOXF2, PM20D2, LAPTM5, TMEM97, C11orf96, CD36, SULF1, PCDHA3, POPDC1, DCLK1, ICAM1, SLC2A12, PDE4A, SAMD12, IL13RA2, SMCO4, KLHL13, SEMA3A, SHB, OLFM1, SORBS1, SYPL2, CDH18, PLCE1, KCND1, ZNF714, STMN3, SLITRK1, KBTBD11, NT5E, FCGR2A, RETREG1, RARRES2, OBSCN, COL5A2, HAPLN3, GAL, IL36R, MC4R, TIPE1, EPHA3, MB21D2, TINAGL1, G6PD, ACP6, SLC12A1, PAPSS2, CXCL16, SOX5, PLAAT4, EPAS1, RNF144A, ADGRB1, RTP4, IZUMO4, NPAS3, AUTS2, SLC38A1, KLHL23, GOLGA8N, SH3GL2, CLDN23, RAB26, MYBPH, TMEM92, ST8SIA1, SPHKAP, FCHO1, TEK, ABCC9, TRIM9, IL3RA, CD34, KIAA1217, TAS1R3, MAFB, GALNT3, FERMT1, NOD1, GABRA5, KRT33B, UCN2, KLHL33, RAB3IP, HOXA5, LPAR6, DYNLT5, SLC35F2, GJA3, NRP2, ITGB2, RHBDL1, PTN, SRPX, IL17D, USP43, C6orf141, SOX13, PRKAA2, NAMPT, GIPC3, PTX3, CBX7, EFHC2, TFAP2C, CXCL14, TDO2, BCL11B, ITGA10, FHAD1, MYOCD, DGKD, SOCS1, HOXC12, WNT4, PSMB9, SPTLC3, CHI3L1, KCNG1, ABCC3, MEDAG, PTPRQ, CTXN1, GPSM3, SIRAL2, PCDH10, OXTR, CAVIN4, TFAP2A, MBNL3, JAKMIP3, CFI, SIX1, COL12A1, FYN, TLR4, C11orf16, SERPINB9, CFHR1, FZD4, STRBP, MYO3B, SLC6A17, GFRA1, EN1, GPC4, GTF2H2, PALMD, ANKRD1, MMP10, SORL1, AGRN, PLXNA2, MEOX2, LANCL3, EGR3, NCOA7, IL11RA, AGA, NINJ1, GJB2, CIMAP3, MAP1B, MAP2K6, RNF152, SEMA3C, IGFBP6, PCLO, CASP10, GOLGA8B, CFD, SLC14A1, OSBPL7, HDAC9, ARHGDIB, FSTL5, IRX1, PKNOX2, MEIS1, ADAMTS14, PLAC8, SH2D4A, HVCN1, RNF122, TENM3, PRKAR2B, SBSPON, ROS1, POPDC2, S1PR3, KRT32, HOXB6, TMEM26, FAM227A, KIAA1671, PLEKHB1, TRAF1, DIO3, FAM162B, PRKCA, TNFSF13B, ACSL5, PDE3A, F10, COL8A1, TRAPPC3L, MGAT3, OVCH1, ZNF793, ENOX1, ZNF503, ITGA6, PDZD4, NFKBIZ, SEMA3E, CDKN2A, PRKAR1B, SCRN1, CA13, FAR2, UNC93B1, SLC6A6, LAMB3, DISP2, PTK2B, FGFR3, ZNF114, SHOX, GULP1, HAND2, ARSL, CPNE2, SMIM1, TYW1B, ALDH1B1, HSBP1L1, PLA2G4A, SYNPO, ADAMTS9, TTC9, STK33, CFAP54, RFLNA, VAX1, MAP7D2, HES4, GFRA2, PCDHB4, MEGF10, ADAMTSL1, COL7A1, TENM4, SGK1, RADX, RNF212, KCNN4, CPXM1, ITPR1, DNAAF4, ART5, ANKRD29, SNCAIP, DEF6, TTC12, HOXB3, RAB11FIP1, ECHDC3, ARHGEF4, CHST15, TSPAN18, MMP27, HCAR1, PDE1A, PROSER2, FOXL2, LRP4, PLAU, MTSS1, WNT5A, SLC16A14, POSTN, MAB21L1, DIO2, PERM1, CENPV, ECM2, ACTA2, GOLGA6L9, SERPINB7, EPB41L3, ACOT11, CDH8, CEACAM19, ADAT2, SCN9A, CLEC12A, HS3ST3B1, PSG5, HTR2A, ALDH5A1, CDH13, DOCK4, SLC13A3, WNT2, ISL1, CCBE1, IKZF2, MYH1, PCOLCE2, COL15A1, LDB2, ATG16L2, C10orf105, REEP2, SPINK13, CPA4, CES4A, SH3BP2, C1orf226, NIPAL4, ACE, CDKL1, OVCH2, GUCY1B1, FANCA, NKIRAS1, IL1B, GNAZ, B3GALT2, UBE2L6, DDO, RORA, RAPGEF4, CTH, AFF2, KRT15, PTPRU, CFB, TIGD2, MAP1LC3C, FAM43A, C1orf115, MOV10L1, SCAMP5, KCTD14, NDP, MYEF2, SPECC1, CLCA2, TNIK, GRIK1, NR3C2, AREG, PCDHB2, PIK3C2B, SLC7A3, PCDHGA11, RGS11, SIM1, PHLDB2, MOCOS, NPIPA7, TMEM102, TFEB, LYN, ERP27, FRK, PTPRH, PCDH9, FNDC1, WFDC1, ANKRD2, CPXM2, RAET1E, GINS2, ASPHD1, NEFL, PCDH19, ALX3, CARHSP1, KCTD16, COL4A5, MAPKBP1, POPDC3, ANO4, GRIN2D, PLEK2, COMP, TSPAN9, TNK1, FGF13, FMO3, SHANK2, KCNJ6, MATCAP2, IP6K3, BANK1, ABCA9, MYOM1, NOTCH2NLA, GASK1B, SOCS2, ECHDC2, TMTC2, PDZK1, AR, MAMLD1, TEX29, ELF3, UNC5B, INSYN2B, ARHGEF26, PEAR1, PLCXD2, SPRY4, IL33R, ZDHHC15, ARHGEF6, GRIA1, IL17RE, FGF14, CELSR1, EPHB2, HIC1, CACNB4, PCDHGA7, IGFBP3, SPATA17, TENT5A, DLK2, FBXL22, ARHGEF3, KIF17, EEPD1, CSF3, HOXD1, RSPH9, ADAM12, CREB5, HRH1, PROB1, PRRG3, ARMC9, APOBEC3B, FSIP2, RIMS4, TMEM158, DEPTOR, GPR150, SMPDL3A, STRA6, PCSK6, MID1, PLPP3, UBA7, PTGFR, MARVELD3, FAM13C, CLDN1, ABI3BP, TMEM71, CFAP263, KCNJ15, SLC2A5, FER1L6, LIF, SWAP70, TSPAN5, ABCA7, CLU, TBX15, PERP, ADGRL3, KRT19, GREB1L, C1QTNF1, MGLL, PLPPR3, CA12, CLEC14A, GSTM5, STUM, TNFRSF18, SSH3, PPP1R12B, SLC6A9, SYT1, WDR17, NIPAL1, IL6ST, CD74, DIRAS3, CH25H, PYCARD, KRTAP1-5, OSR1, SMIM10, MGP, ADRA1B, CLUL1, KIT, MRAP2, IRF1, COL27A1, MYC, ZBTB46, IL1A, PDPN, ADCY8, FOLR1, EML2, KIAA1549L, PLPP2, MEST, NTRK2, CDKN2B, SYT16, SHROOM1, SYNGR1, HS6ST2, SH3TC2, HOXC10, THNSL2, IRAG1, PRXL2A, LOXL3, SLC2A8, GLIS1, FKBP1C, FLRT2, CERS4, AAMDC, FBXW10, RGS14, DUSP5, ISL2, KLF3, NRN1, EFNA5, ANKRD9, ADAMTS3, ASB2, PRR7, SDK2, DRP2, CCL7, IGF2BP3, C3orf52, DEPP1, CXCL3, TRABD2A, LTK, ZNF423, RNF112, NFE2, PPP1R14C, HPCAL1, MX2, WLS, QNG1, LDHC, TNFSF10, PTPRN2, ATP2A3, LSP1, DAB2, HEPH, CFAP299, PDCD1LG2, CNKSR2, LUZP2, PCDHGB4, PNMA2, PPM1H, ARHGAP42, BTG2, PRDM16, PDK4, ITGA3, EPHX2, SATB2, TMOD1, MICB, DSP, FHOD3, KRT34, SSX2IP, SPATA46, TNFSF9, CYP7B1, PAPLN, HGF, PTGIR, FHDC1, WNT16, SERAC1, PTPDC1, ULBP1, RIPOR3, DCLK2, AHR, DNAAF11, SLC2A1, SLC44A3, IDO1, AOX1, AARD, STK26, GK, KCNJ8, FILIP1, KCNN2, PKD1L2, KIF26B, DAZL, ABCA6, SLC16A9, PLN, KLHDC7B, DRC11, RSPO1, GRIP2, CELSR2, FOXP1, ANKRD34A, SYT15, MYRIP, COL8A2, VSIR, B3GNT5, HOXC4, ADAMTS8, GJA5, SCML2, PLSCR1, FKBP5, CYB5A, HMCN1, NEK7, TMEM37, PARP12, C3, SCN3A, TRAK1, MN1, COL25A1, KISS1, MYLK, EHD3, MT1E, PSD, KHK, DUSP4, SORBS2, ADAM19, WNK3, RRAS2, FOXF1, IL20RA, SRRM3, AKR1C3, IL1RAP, SYT14, ARC, KRT38, ADGRG7, CDK18, FAM20C, CYB5R2, EBI3, NPNT, SLC38A5, LGALS3BP, KEL, KIAA1755, PDLIM3, FAT3, SRGAP3, TIPE3, TMEM178A, GDA, AKR1B1, DCBLD1, TNFRSF11B, ALDH1A2, VASH1, MMP9, IGFBP7, INAFM2, PCDHB3, CAMK1G, THBD, SPESP1, ELFN2, SEMA3B, AKR1E2, IPCEF1, ITGA1, ERMP1, NCALD, ADGRG6, SSC5D, HOXB5, HPSE, C1orf54, PHLDA2, OLR1, COLGALT2, NIPA1, LRRN4CL, AK4, MAP10, AQP9, GSTM3, INHBB, PRDM6, AGPAT4, NBEA, EBF4, RAD9B, NID2, RHD, TRIM45, CES1, APELA, EFHB, CLEC3B, CDKL2, DNM3, NTNG1, HLA-DPB1, MT1X, WNK4, ZNF215, LGR5, MNMIP1, SCN5A, C1QTNF7, PHACTR3, APOL4, TMEM255B, PCDHGA12, KRT14, ABCA8, COL11A1, ATP8B3, PLCXD3, FAM174B, PDE3B, JCHAIN, BRINP1, TRHDE, PCDHGB5, SPATA13, RGS20, PSD4, GLDN, RBM24, ANKFN1, PDLIM1, RHOBTB3, RNF157, PIWIL2, HIF3A, RASSF7, PCDHB16, OPCML, ZSWIM5, SLIT3, NR2F1, ACOT7, TKT, ADGRB2, SMOX, CORIN, PRAG1, CLMB, PCDHGB1, ACP5, FOXL2NB, GNAO1, ARHGAP24, LRRC25, ASTN1, ICAM5, RHOBTB1, ZNF589, FZD8, RARB, THEM6, SCG2, TMEM51, STON2, TMEM132D, BMP8A, HOXD11, LGR4, DNAH5, APOL3, SLC25A27, NRG1, SIX2, C1QTNF3, EMILIN2, ZNF474, UBL4B, HERC6, CST6, EYA2, ST8SIA2, GALNT6, MYL3, PITX1, MYH3, RASGRP2, DOK5, SLC10A6, GPR68, VCAN, CYP1B1, TESMIN, BEX1, BATF2, CPNE7, ITGBL1, BCAM, BCAS1, GALNT14, IGSF3, ANKEF1, STX1B, LAMA2, SNX7, FSTL3, ACVR2B, LMO4, NR4A3, MITF, RXFP1, MCUB, ST6GAL1, TRIM6, CA11, TIAM1, DDX60, TRNP1, FAM131B, VAT1L, CGREF1, QPCT, TCEAL3, HOXB2, CRTAC1, CDX1, SDC1, CDC7, CD70, OTUB2, AADAT, XG, KCNS1, C4B, SELENOP, BMP4, ZNF853, ERBB4, PSG9, SEMA5A, TDRD9, RAB38, DAPK2, BTG1, ADGRE2, SP9, CD40, CDK15, JAM2, F2RL1, ESR1, TEC, LNX1, NEK11, BMP2K, RPP25, LAMA3, CACNB3, APCDD1L, SOBP, ITPKA, RGPD5, SIPA1L3, CFAP251, BMP6, HPGD, COXFA4L2, LURAP1L, RSPO3, RNF207, LRCH2, BHLHE40, ZNF124, H2AC25, GLRB, KCND3, EPDR1, HOXB4, PLXNC1, PCSK1, LRRIQ1, PLPP4, CCL11, ARMH4, FADS3, EPB41L4B, MAP4K1, SPIRE2, PLA2R1, FLT1, KLHL30, PRKN, ADGRL2, GLIS3, ZNF257, C8orf34, LRRC49, MARK1, POLR2J2, NHERF2, FBXO2, ANO3, RUBCNL, CD82, EGFL6, ALPL, EYA1, ADAM28, CACNA2D3, G0S2, ARHGEF28, PMAIP1, SEZ6L2, GDF7, TMT1A, BDKRB2, ANKRD6, GRM1, RASIP1, DENND2C, ARL4C, PPP1R13B, TSHR, SDC3, AMPH, MAP3K7CL, SPTBN5, MET, CDCP1, UCP2, BST2, C1GALT1, NAGS, WNT11, C11orf87, KCNK15, EDIL3, TDRP, HPSE2, ETV1, KPRP, FMO4, ENPEP, CYTL1, AJAP1, PDGFC, IDH2, GPRC5A, CCDC80, FOXE1, AP1S3, ARMC2, MELTF, PLPP1, TMEM217, SSTR1, PIF1, AIF1L, GLRX, RAPH1, PGAP4, LGALS9, EZR, ACAD11, LSAMP, HSD17B2, ADGRD1, IQSEC3, PAIP2B, HAPLN1, RHCE, ZEB2, PCDHB6, CLSTN2, PACRG, OLFML2B, IFI44L, TNXB, OTULINL, PCED1B, CHI3L2, MEGF6, DCBLD2, CPZ, MMRN2, HLA-E, TNS3, ACTC1, NLGN3, NTRK3, NPTXR, GUCA1A, CCDC68, GHR, CFAP69, STEAP2, BFSP1, SPEF2, EFHD1, NABP1, EMP1, SAA1, ADH1B, COPRS, KIFC2, RNF128, SLC24A3, EBF1, TFPI, COL4A2, GPR78, SCD5, PDE5A, TMSB4X, NOTCH1, PNMA8B, MMP16, CCDC171, ASPN, TP53I11, GYG2, OLFM2, GALNT18, ANK2, RAB39B, EREG, GDNF, CX3CR1, SOWAHC, PLAAT1, NOVA1, ITGB8, KLF15, PTPN14, STAT4, SHISAL1, IL12RB1, PALM, GSTO2, UBE2QL1, SH2B3, EPOR, HACD1, TMEM178B, MPP1, SEMA6D, P2RY1, THBS2, SMIM43, ADCY7, RAC2, BTN3A2, PKDCC, NOX5, GALNT16, SHC3, FOSL1, PI16, TMCO4, SLC4A4, TGM2, FBXO41, OGN, NETO1, PPARGC1A, PKD1L1, AMIGO1, RASL12, ALS2CL, RTKN2, MCF2L, ATP2B3, ANOS1, SLC38A11, FAM149A, S100A10, F3, STK32B, CYBA, MRGPRF, HOXC8, APOBEC3G, SERTAD2, DNAJC22, ERG, FMO1, NLRC5, TBX1, NEGR1, PCDHGA6, RGCC, PRSS35, FBLIM1, FXYD6, IL4I1, COL3A1, LYVE1, CCDC34, HCLS1, CD109, MCHR1, PLEKHA6, PRR16, CITED4, KRT8, LTBP4, HDAC1, ECE1, EXOC6, MT2A, TBC1D2, EPGN, ARHGAP18, TNFRSF21, PAMR1, SCG5, AXIN2, LYPD6B, LCA5L, C1QTNF12, CDC50B, INA, SLC67A1, GBGT1, IL15, JCAD, TSLIG3A, PLEKHA2, HOXC6, DDR1, SUSD2, SERPINI1, ANK3, PRLR, ZNF365, IGSF10, PAK3, RELN, NXNL2, MGST2, CMPK2, REPIN1, EMX2, TRIL, EGR2, RPTN, SLC37A1, AKR1C2, GPC6, THRB, TCN2, ETV7, DUSP6, C22orf15, CCDC85A, PDE11A, TMEM52B, TM4SF1, CHDH, MAPT, KIAA0040, LITAF, CYP39A1, SYTL2, NLGN1, FMNL1, STC1, LAMA5, ADGRA3, PCDHGA10, BAMBI, FAM89A, SEMA4B, RSAD2, COL26A1, TRAM1L1, GSTM4, KLHL3, DPYSL4, ISYNA1, COLEC10, CARD6, PTGS1, SERPINB10, TGFBR3
Column: mmc2.xlsx-HGPS_vs_Ctrl_2-gene_name

Paper: PMC13396937
